Gene lists read by software from the paper's tables and supplementary files (Rummagene). Names were converted to human gene symbols, whatever the organism studied; row order is not kept.

Genes (13): AMOTL1, ANLN, ARHGAP11A, CCN1, DEPDC1, GAPDH, KIF23, KIF4A, NCAPH, NEK2, PLK1, TOP2A, YAP1
Column: 41388_2023_2926_MOESM1_ESM.pdf-5-Gene

Genes (261): ANLN, ANP32E, ARF6, ARHGAP11A, ARHGAP11B, ARHGAP19, ARHGEF39, ARL6IP1, ASF1B, ASPM, ASXL1, ATAD2, ATAD5, ATF7IP, AURKA, AURKB, BIRC5, BORA, BRD8, BUB1, BUB1B, BUB3, C2orf69, C5orf34, CACYBP, CAND1, CBX3, CBX5, CCDC34, CCNA2, CCNB1, CCNB2, CCNF, CDC20, CDC25A, CDC25B, CDC25C, CDCA2, CDCA3, CDCA5, CDCA8, CDK1, CDKN2C, CDKN2D, CDKN3, CENPA, CENPE, CENPF, CENPL, CENPN, CENPO, CENPW, CEP192, CEP295, CEP55, CEP70, CHEK2, CIP2A, CIT, CKAP2, CKAP2L, CKAP5, CKS1B, CKS2, CMC2, CMSS1, CNOT1, DARS2, DBF4, DBF4B, DCAF16, DCLRE1C, DCP2, DEPDC1, DEPDC1B, DLGAP5, DNAJB4, DR1, DTL, DYNLL1, DZIP3, E2F8, ECT2, EEIG2, EIF2AK3, EIF3B, EIF4E, ELP4, ESCO2, ESPL1, EXTL2, EZH2, FAM110A, FARSB, FBXO5, FNBP4, FZR1, G2E3, GAR1, GAS2L3, GPSM2, GRK6, GTPBP2, GTSE1, H2AC11, H2AX, H2AZ1, H2AZ2, H2BC5, H3C4, H4C3, HASPIN, HJURP, HMGB2, HMMR, HNRNPA0, HNRNPA1, HNRNPA2B1, HP1BP3, HYLS1, IFT80, ILF3, IMMP1L, INCENP, INTS7, IPO11, IQGAP3, JPT1, KCTD9, KIAA0586, KIF11, KIF14, KIF15, KIF18A, KIF18B, KIF20A, KIF20B, KIF23, KIF24, KIF2C, KIF4A, KMT5A, KNSTRN, KPNA2, KPNB1, LARP7, LBR, LDLR, LIAS, LIN9, LMNB1, LSM3, LSM5, MAD2L1, METTL4, MIS18BP1, MKI67, MTF2, MTFR2, MXD3, MZT1, NAV2, NCAPD2, NCAPG, NCAPH, NDC1, NDC80, NDE1, NEDD9, NEK2, NFE2L2, NFIA, NOP16, NUCKS1, NUDCD2, NUF2, NUMB, NUP205, NUP35, NUP98, NUSAP1, ODF2, OIP5, PARPBP, PCNT, PDS5B, PGAP2, PGP, PHF19, PIF1, PIM1, PIMREG, PLK1, PLK4, POC5, POLE, PPP2R5C, PRC1, PRR11, PSRC1, PTGES3, PTP4A1, PTTG1, RACGAP1, RAD21, RAD54L, RANGAP1, REEP4, REXO5, RFWD3, RNF26, RNFT2, RRM2, RSBN1, RUMY4, SACK1D, SCLT1, SF3B3, SFPQ, SGO1, SGO2, SKA1, SKA2, SLC25A40, SLC7A11, SMAD3, SMC3, SMC4, SMCHD1, SMIM14, SPAG5, SPC25, SS18, STIL, STK17B, SUN2, TACC3, TAF15, TAF5, TCERG1, TGIF1, TICRR, TMX2, TOMM40, TOP2A, TOR1AIP1, TPX2, TROAP, TTF2, TTK, TUBA1C, TXNRD1, UBE2C, UBE2S, UBE2T, USP1, USP13, WEE1, ZFAND3, ZGRF1, ZNF165
Column: 41388_2023_2926_MOESM3_ESM.xlsx-Figure_6A-Gene; 41388_2023_2926_MOESM4_ESM.xlsx-Figure_6B-Gene

Paper: PMC10873197
